Paper: PMC8553627 (part 2 of 2)
Source: Rummagene, which extracts columns of genes from supplementary tables. Genes are given as human symbols even where the study used another organism, and not in the table's order.

Column: 41593_2021_923_MOESM5_ESM.xlsx-Astroglia-Gene
Caption: expressed genes (DEGs) in the scRNA-seq dataset for each cluster between the C9-L1 and H-L1/H-L**2**  DEGs by cell type for ISO-L2 versus C9-L2 ALI-COs
Genes (781): BTF3 CTBP2 RAP2A SFRP1 PDLIM5 SEC61A1 ASTN1 MTPN CALM3 HLA-A CHLSN GRB14 JUN IGFBP5 TRIM9 PAM BTN2A2 SREBF2 KIF5C IGFBP4 SNX27 VEPH1 MGST1 LRP6 LSM4 COL4A5 PAX6 NDUFC2 ST6GAL2 ABAT RFX4 SKIL RCOR3 LIMA1 ABHD3 SORD N4BP2L2 ADAMTS6 NPY SOX9 GRID2 TMX1 LUC7L3 UBR2 SNX5 FNBP4 RPL6 C1QL2 MAGEH1 PEAK1 PLEKHA8 DDIT3 KMT2A PAPSS1 SEPTIN11 EPS15 BTG1 PJA2 H1-4 NOVA1 SPIRE1 RPS4X SOX1 GNAI2 PHACTR2 MCL1 KCNH7 SRPK2 RPS14 NFIC CHCHD5 RPL12 TFRC FDFT1 SOAT1 CTXN1 GALNT1 WLS CREB1 EGR1 ZNF680 EEF2 HLA-C P2RY1 PSD2 IL6ST RPL10A DDAH2 BBX SOX2 FKBP9 PHTF2 NIN SPEN WASF3 SPARC LMO2 GPM6B HNMT OGT SMARCC1 MOXD1 H1-2 PRKG1 MZT2A TRIM24 ZDHHC21 CRYAB RPL10 FGGY SQLE RNF180 LTBP1 MARCKS AKAP12 NKTR FAM181B RBM6 SH3BGRL3 LMNA CEBPD GGH EIF3H ANXA5 TAGLN2 C14orf132 MMP14 NDN SLC1A2 HMGCR SELENOW IER2 PSAT1 MIEN1 RPL5 CRB1 PRUNE2 SORT1 JADE1 EFNB2 CKB METRN RPS10 CEP15 PTP4A1 TRPS1 DDAH1 NR2F1 PHACTR1 SLC25A5 TSPAN18 DTNA CHIC2 CHD9 ANXA1 ALDH9A1 SPART MT3 SPTSSA ATP5F1E RPS15A TIPARP AFDN S100A16 TRIM22 SLC43A2 NTNG2 PRKAG2 MSMO1 HNRNPR TMOD2 CRYZ PSMG3 VCAN PPP1R1A CNTN3 ZDHHC2 LSM10 GPSM2 TMEM9B PLPPR1 GSTM3 PID1 STK39 RAB13 SLC25A36 RAB6B CADM1 FXYD6 CISD1 KAT6B FTH1 ATP1B2 ACAA1 EMP2 NICOL1 RPL8 APOE IP6K2 TSHZ1 WDR48 ANGPTL1 H1-0 ARHGAP21 RPL26 RAD51C SSBP2 RPS6KA5 SLC15A2 RPS24 JUND EEPD1 PCDHGB6 TIMM8B FUT9 CD99 RGS11 PRDX4 BOD1L1 NETO2 CPNE1 C1orf54 TAGLN3 SDC2 CTSF TYW3 OST4 LYPD1 HES5 NF1 PDE4DIP WSB1 CELSR1 SSR2 CD9 PNISR ATP1B1 FBXO32 SCD SH3RF1 RPL30 IQSEC1 SPTAN1 LNPK NSD3 DCXR MYO10 RPL4 METRNL PEG10 FIGN RPN2 DOK5 RRAGD POLR2L S100B LGALS1 RFTN2 PPP2CB DHRS3 RPLP0 ZMYM2 RBM33 ADCYAP1R1 RPS27L HEPN1 PTOV1 PAXBP1 MAPK8IP1 RTN3 B3GAT2 CHN1 CECR2 DSEL RPL7A H1-10 SMC4 TMSB15A APLP1 NACA ADGRB3 SEPTIN10 CARHSP1 PFKFB3 FABP5 FAM107A LRRTM3 CHL1 ID4 ATP6V0E1 HOPX TLE1 NMD3 NCAN TKT DNAJC15 SEC61G NID1 TSPAN3 KCNG1 RGS12 DLGAP1 PLAGL1 GPC1 CYP7B1 ZFP36 STXBP3 SLC2A4RG PRPF8 PAPOLA AK4 RAB8B DKK3 SLF1 STOX1 CLU SLC16A9 DAPK3 FZD2 LAMTOR2 COL6A2 ENO1 AP1S2 PLAT KMT2C ZNF704 ARL6IP1 SRGAP3 ZNF462 GRIA2 DPYSL2 ENDOG EHBP1 FOXG1 GABRB2 DDR1 CPE ZC2HC1A AEBP1 GNG5 POU3F3 MFGE8 MAGED1 NFIA PPP1R3C BSG TBCB RRAS HDAC9 CIBAR1 PYGB MIF PRDX6 PFKP MAGED2 MEIS2 WDR1 TMEM59L HES4 CNTLN BASP1 ZNF506 TUT4 ZNF493 MYO6 HSPA1B TOMM20 ACVR2A ACTG1 GALK1 ARF5 NUDT16L1 N4BP2 PLPP1 MARK1 EMP3 DCLK2 DOCK1 SH3BGRL SACM1L JAG1 RPL9 PLCH1 RPS7 FGFR3 EIF1 MAPT IQGAP2 PMVK PTTG1IP PRNP NME4 ARPC5L PLK2 NUP93 UCHL1 PPP2R1A NDRG4 TJP1 CHPT1 MAPRE2 PRCP CD46 KTN1 RSBN1L FADS1 CDH2 PRSS35 C1orf122 SPAG9 MT-ND1 FEZF2 ARGLU1 IGFBP2 EGFR COL5A2 CHPF GCA AQP4 CD59 PAK1 AKAP8L ADD3 UXT RPS19BP1 GNAO1 NUPR1 PPM1L YPEL3 FAM219A MYL6 EIF3F GASK1B MPG DBI LDHB CEP170 RANBP3L TSPAN5 PDCD4 RSRC2 APP EDNRB RACK1 DCP2 MGAT4C C1QL1 IL17RD CALM1 MGLL ACTR3B CLIC4 NFIX LIPG DCUN1D5 PPP1CB FJX1 PHPT1 MLC1 SCD5 DNER DNAJC21 GAPDH GLUL MAP3K13 EVA1C CA2 TACC2 SEC62 ADAM9 HES6 INPP1 HTR2A CREB5 TOX3 CORO1C TCF4 YARS1 ARPC3 TMSB4X HSPA5 NFE2L2 SMIM20 NRCAM OSBPL1A CELF2 INTS10 CDYL DNAAF2 CNGA3 UBC CFL1 GRSF1 RPS23 TMED10 MAP4 HIBCH CUL3 TSC22D1 ALCAM HSPD1 SRGAP1 CAMK2N1 SLC35F1 HMGN2 CCDC85B ASCL1 PKM BBOX1 PLXNC1 IFI44L SELENOI PKN2 MGST3 MAP1LC3A PAK3 SLCO1C1 BNIP3 RPL11 CIAO2B NR2F2 SH3YL1 KDM5B TMEM47 RTN1 SLC8A1 ZNF626 CTSB SNAP25 CTSH BNIP3L GNPTAB PSD3 WSCD1 FRYL PIK3C2A ZNF644 TMPO ALDOC SUGT1 RBM25 TFPI AHNAK SORCS2 TTYH3 ANKRD29 KDM1A HSPE1 NUDT1 SERPINE2 REV3L PDGFD CROT GNAQ MPC1 DMRTA2 TMSB10 NAV1 PDXK FGFBP3 SLC44A2 GABRA2 SPOP EML1 ANOS1 ILK GNG11 GCSH MIB1 CLIP1 DPP7 CCND2 EIF3E CNTFR GULP1 PYGL RPS13 AGT BST2 KCNN3 LRRC17 MN1 NUDT4 PPDPF SYT14 RPS3A GTF2F2 ROBO2 INTU MACIR CDK17 RPL14 B2M NAPEPLD DNAJB1 PDGFRB LAGE3 RPL13 PHGDH EPB41L2 SFRP2 EEF1D SNW1 PRKCA PPP1R15A FOS CYB5A CBR1 PJA1 CA12 HES1 RPS18 SSPN ENO2 CHST9 GAB1 ST8SIA1 PON2 DYNLL1 SYNE2 NMB FGFR1 FHL1 CAT HSPA1A CD38 FSTL5 PMP22 PDPN AK1 IGSF8 SEMA3A KRT10 SMS RETREG1 RAB2A OLFM2 PCMTD2 PTPRD POLE4 PDLIM4 LRRCC1 B3GAT3 CPNE3 UBB HRAS SPTBN1 TFDP2 BCAN FDPS FAM171B CDKN1B GADD45B PLCE1 EEF1A1 HMGCS1 RPL36A STMN3 EPB41L3 CYP51A1 GLIS3 ZNF217 ATP2B4 SRRM1 FUT8 HADHA NEDD8 FAM3C MYL12A NEBL CYSTM1 SDSL STUB1 PPFIA1 ATP1B3 ENAH RPS8 ZNF677 TNFRSF19 CSPG5 RNF130 FRMD4A ZBTB10 OGFRL1 BAALC CDC42EP4 SPECC1 AZI2 CSTB MT-ND2 CDO1 PEA15 SMARCA2 STK17A GUK1 HMGN3 SLC4A7 ACAT2 FRMD4B PTPRS RPL3 ITPR2 CENPV PBX1 COPS9 PDE1A TMTC4 ZFP36L1 PPP1R14B FAT3 NDRG2 MTCH1 SLITRK2 OAT NSMCE1 DCLK1 TMEM158 CASP3 HLA-E TNIK TRIM4 TNFRSF1A CD81 SCRN1 SVIL RPL29 MT1X PNRC1 TUBB TIMP2 ALDH7A1 AIF1L CERS6 PLPP3 PLPP5 DEK CDCA7 PXYLP1 TMEM123 ARRDC4 SRRM2 MDFI KMT2E IDI1 MAP2 PCSK1N CPEB4 SMC3 TUBB4B ITGA6 SGCE PUS7L APPL2 INSIG1 SOX5 GARNL3 DAAM2 XRN1 AGL ODC1 CANX CST3 ID2 EIF3L KAZN GFAP LARP1B NEDD4L ADGRV1 FOSB GPR137B LAMP2 CHCHD2 PEBP1 MORN2 RPS2 COL4A6 MSH6 HIGD1A NUMA1 MT-ND3

Column: 41593_2021_923_MOESM5_ESM.xlsx-imN-Gene
Caption: expressed genes (DEGs) in the scRNA-seq dataset for each cluster between the C9-L1 and H-L1/H-L**2**  DEGs by cell type for ISO-L2 versus C9-L2 ALI-COs
Genes (770): KIF3A HRAS RPS14 TTC28 BCL11B TRIM36 FUT9 RPL3 AKAP13 MAPK8 RPS10 GLCE HK1 ZNF300 EML1 GNAQ GRIA1 PTMA PPP2CB AGAP1 TUT4 ZNF883 NFIB PALMD FABP5 PAFAH1B3 RPS5 NOVA1 CLK1 POU2F1 RAB6B SSR2 DCX NFASC CDKN2D RPL12 DCC RNF187 PLPPR1 SCRN1 SRGAP3 EFNB2 RPL29 FYN PLCE1 KCNMB4 RPS23 RPS6 RPS4Y1 RUSC2 AP2B1 RPS12 CAP2 ZBTB18 ANKRD17 AP1S2 C9orf72 JPT1 DST KAT6B FEZ1 APC CDH11 RPL14 PDE1C EEF1A1 CALD1 ELAVL2 IFI44 RPS7 EIF1B RPL36A EPHA3 OCIAD2 SSBP3 QKI HES4 F2R RPL22 PDE4DIP CNOT2 SNAP25 YBX1 SYT1 GABRB3 AASDHPPT MT-CO3 CCT5 STMN4 SSTR2 CUX1 NPY CELF1 POU3F1 BLCAP NCKAP5 RASGRP1 EZH2 MAPT KIT ANK3 RPL23 CERS6 MAP6 NDRG4 RPL7 PTN TANC2 B4GALT5 SLAIN1 PRKACB NPTXR CBX4 FOS ICE1 GNG4 NUDT4 NUDT1 CADM1 KIF5A PLEKHA8 IRF2BP2 KIDINS220 SNCAIP COPS9 ADH5 USP22 CHCHD2 STMN3 LAGE3 CDH4 SEZ6L2 DPYD MAP1B H1-4 SEMA6A SEZ6L SEMA3C ABHD6 ADRA2A NOP53 RPS4X RPL41 SLC22A23 JAK1 PTP4A1 KIF1B NFIX PPDPF TCEAL2 GLG1 FTH1 DCTN5 CALM3 YWHAB NAV1 RPS15 MDK RPS25 CRACD RPL28 RPLP0 WASF1 RPS26 CCDC88A GSTM3 TIPRL RBM3 GSTP1 KIF3C SUB1 RALGPS1 FHL1 LAPTM4B MEX3C KCTD13 LMO3 CKB TCAF1 ATCAY SOX5 KBTBD2 RAB6A NACA MTPN ADGRV1 ENAH RPL13A C1orf21 UBXN4 SSBP2 MSRA TERF2IP BEX1 ZEB2 CRMP1 FOXJ3 FAXC LIMA1 ADAR H1-0 GOLGA8B RPS13 SIPA1L1 STMN1 EOMES CDO1 ZFHX4 TMEM178B DISP2 SERINC3 ARHGEF7 TAGLN3 STMN2 FGD4 HNRNPA1 ANKRD50 HUNK EBPL SRI B2M NCOR2 RPL27A PLPPR5 GCA STX12 SLC39A10 ARL6IP1 PFDN5 SLC36A4 RPL18A RASGEF1B TPI1 GSE1 RPL26 PLCB1 SMARCA2 NUP93 RPL4 CTTNBP2 KLC1 ATP6V0E2 RPL23A PGRMC2 RPL37A DEK MEIS2 SPEN CSNK1A1 CSAD ROBO2 RPS8 TMEM183A TMEM14C MYO5A INSM1 RPL8 RPS18 GAP43 PCLO HDAC9 NCAM1 SEPTIN11 CSNK1E GNG5 RUFY3 GDAP1 CLASP2 ZEB1 CHMP2B PEBP1 SCN3B ATMIN GRIA3 ZNF254 UBQLN1 ARL4C ARID1B AFF2 RPS15A KLF10 CEP15 HMGN2 FAM13A HINT1 FABP7 EIF3F MEGF9 CALM1 TTC9B MORF4L2 EIF3G DNAJC21 COTL1 SYNE2 ZNF532 TRIM9 SPIRE1 HEBP2 YWHAZ DCP2 PTPN4 RPS2 ANK2 TIMM17B BASP1 EPHA5 EIF4B UNC5D WASF2 PKIA CAMK1D FAR1 TSPAN18 GOLGA8A TET1 CDC50A TMEM132A JADE1 TSPAN5 CHL1 HSP90AA1 PAK5 JAKMIP2 IGFBP2 ANP32B PRKAR1A CDV3 ZNF506 ITSN1 COXFA4 APP TTLL7 VIM TCF4 ZNF91 NKTR RPS27L RBFOX2 OLFM1 SERINC1 MACO1 RACK1 OSBPL6 CDKL5 DYNC1H1 CNTNAP2 ASXL3 SNCA TMEM98 PPP2R1A TCF3 HMGN3 ATP5MC2 NBEA CTNND2 RPL24 INA RPL35A RTN4 PTPRD ANKRD46 CYCS GDI1 MYO9A FTL LBH DPYSL3 EPRS1 MT-ND2 RAB30 GPX1 MAP2 PTBP3 DNAJC7 PLXNA4 MT-ND1 SCD5 ZBTB38 CHGB TBCB OPA1 UBFD1 ATP6V0A1 APLP2 CLTB SLF1 UBB SLC1A2 TMSB4X TFDP2 TPM3 MYT1L INAFM1 TMEM158 PPP2CA RPS16 TRMT9B KIF1A RNF11 ACTG1 TRMT112 RPL19 DOK6 IDH3G DENND5B PPP2R2B NAV2 YWHAG RPL10A ASH1L IRS2 ARRDC3 SKIC3 CEP85L SLC3A2 HSPA14 ANKRD28 UBTF COMMD3 ARHGAP21 WDR47 KIF5C PPP3CA JAM2 NUDT3 ZFYVE16 G3BP2 SEC62 MTSS1 MYCN SH3RF3 SPECC1 RAB10 LRPPRC RPS3 ILK CDC42EP3 RPL18 ZNF677 TACC2 DCTN3 KIF2A STXBP1 BAZ1A TP53BP2 RPS11 LPIN1 HMGB1 YWHAE TCEAL7 PRDX1 SFPQ EIF3E BZW2 PRDM2 CAMTA1 NUDCD3 IP6K2 HMGCS1 KPNA2 IER5L DCLK1 ARHGAP33 PIK3R1 ACTL6B RPL34 NREP SLC38A1 POLR1D UBE2B CDK5R1 SDCBP USP14 ZHX1 KLF7 PTP4A2 NUMA1 NTM CYFIP2 VAMP2 SETD7 IQGAP2 FOXO3 SAT1 PHF21A ALKBH7 TPM4 AFAP1 PEG10 RAB8B ARGLU1 SRGAP1 SYNCRIP TMEM59L CXADR MBTPS1 CPEB4 CLIC1 TUBB2B AUTS2 EPB41L5 RAB3A SRGAP2 RPL35 CEP170 RPL32 RPL27 NR2F1 TPT1 NRCAM NKAIN3 KCNQ3 RND3 TMEM167B RAB2A DUSP8 PJA2 DPY19L1 PHLDA1 CAMK2N1 ISLR2 YWHAH CALM2 MAP1LC3A PDE1A ARK2C RPSA MLLT3 RLIM ODC1 HYCC2 MT-ND4L SRM ARPC5L ARMC1 TMA7 WSB1 NFIA PRDX2 CCND2 SNN PAK3 TPGS2 NSG2 RPL5 BZW1 RAC3 BCL11A KIF21A NEXMIF RPS27 EEF1D CAMSAP2 GRAMD1B ETFB SNX7 REEP1 RPL39 TNKS RTN2 SMARCD3 NRP1 SCAMP5 ZBTB21 CBFA2T2 TSC22D1 TIAM2 H1-10 NCOA4 CDC42 MAP4K4 DYNLL1 NSG1 DCLK2 TBR1 AKAP6 SEPTIN3 SHTN1 SYNE1 USP46 SCG3 SELENOW DYNLT1 TOP2B TLK1 UBA52 CPNE1 SLC4A10 ATP5MC1 RPS19 ID2 CAMKV FRMD4A CIRBP GRIA2 ST6GAL2 NR2F2 GNPTAB PTPRK AFF3 UXT INPP5F ROBO1 CSRP2 KCNN3 ZNF260 SFRP1 MYO10 RPL7A SLC22A17 CAMK4 EIF1 BHLHE22 TTC3 YWHAQ PCSK1N LHX2 SPRING1 THYN1 PGM2L1 NAP1L1 SRRM2 C12orf57 SPAG9 ANP32E SP3 SLC1A3 RTN3 DNM1L ARID5B CHD9 PHIP TMOD2 KIFAP3 PGBD5 RPS27A UBXN1 SGIP1 CHN2 H3-3A RTN1 MN1 KMT5B PCDH8 IGF1R RPL21 RHOB RPL31 GTF2H5 CCNB1IP1 SYT11 HUWE1 UCHL1 USP9X RPLP1 TMPO ARPC1A CACNA2D1 OPTN FEZ2 HSPA4 RPL10 ELAVL3 IRF2BPL SLC25A4 POU3F3 RPL15 FAM107B RPL37 ZNF737 GNB1 MT-ND3 PNISR SRRM4 DNER KIF21B PTPRF NAB1 SLA ST13 CASK PRAG1 AMER2 RAP1GDS1 ADGRB2 NRXN1 GPM6A EIF4EBP1 PUS7L HMGN1 L1CAM DPYSL5 NSA2 SNRPB2 PREPL CLMP EIF3D EPHA4 ANP32A RPS9 TOPBP1 DDIT4 PAG1 FNIP2 ADD2 IGLON5 SPTBN1 ZNF493 C14orf132 RPL36 HES6 FAU UBC OGA EVL BCLAF1 LY6H PNMA1 EIF2B3 RPL9 NTRK3 TMEM181 FNBP1L PTMS TUBA1A TRIM2 RPS21 MYCBP2 RPL6 SERTAD1 CCSER1 SOX11 CD24 PSMD1 ATF4 NICOL1 PNRC1 PPP1R14B TSPAN13 DLGAP1 DPYSL2 NHSL1 RPS24 JUN SESN3 CCP110 PHF20L1 CSDE1 DDX5 DCTN1 PPFIA2 NCAN ZSWIM6 SH3BP5 EIF3H PID1 GADD45G ARPC5 ANKRD11 BTF3 RPL30 SMIM26 MKRN1 RPL13 RPS3A RPL11 DOCK4 CSNK1G3 GRIN2B

Column: 41593_2021_923_MOESM5_ESM.xlsx-iRG-Gene
Caption: expressed genes (DEGs) in the scRNA-seq dataset for each cluster between the C9-L1 and H-L1/H-L**2**  DEGs by cell type for ISO-L2 versus C9-L2 ALI-COs
Genes (189): FOSB NEIL3 UBB ZNF626 HYI C3orf70 ZFHX4 MZT2A FHL1 MOB3B PSAT1 SNCAIP LTBP1 MT-CO1 CD59 PRAG1 TLE1 RPS12 LARP1B CCNI ODC1 JPT1 LRP6 GPC1 H1-5 CEMIP2 NAV1 VOPP1 APC ROBO2 OPHN1 INSM1 HMGCR CHL1 LMO1 SFRP2 SEMA5B ID2 MN1 PUS7L PELI2 SMARCA2 TMEM158 PTPRD SERPINE2 INPP5F FABP5 NR2F2 MAPT SCD MARK1 ZNF506 RIC3 ZNF677 CD9 CTBP2 LTBP4 AFF3 BTG2 NPC2 FGFR1 PLXNC1 H1-0 FUT8 PPP1CB GPM6B ZNF83 ZNF300 PEG10 HSPA8 LGALS1 GRIA2 BCAN GOLM1 TCF4 VCL OLIG1 LRP8 RPN2 TMEM131 CNTLN RAB8B CEP44 CALM1 NAP1L1 HMGN3 ELAVL4 KCNG1 SRP14 DCLK2 LITAF MACIR ZNF493 RNF180 NR2F1 COXFA4 HEPN1 ENO1 RAD51C FGFBP3 SYT1 B3GAT2 LDHB SSBP3 NFIA CD24 SOX5 DACH1 SPAG9 CHCHD2 FOS OLFM1 NCAN MYO10 GLI3 ZNF680 PDPN CTTNBP2 CDC42EP3 SF3A2 DBI GRID2 MGST3 EPB41L2 CXCR4 GNG5 HOXB2 PSMG3 HSP90AB1 RPS28 SLC35F1 TMSB4X SLC44A1 PAK1 RAMP2 RGCC PFKP NOVA1 HDAC9 PRKCA NUCB2 NME1 BICD1 MAP1LC3A S100B PRDX2 NRG1 LRRTM3 FAM171B PHIP SGCE CAMK2N1 ATP2B4 DNAJA1 NFIX METRN PLAGL1 SFRP1 CDO1 OSBPL1A BTG1 SPARC SOX9 SMS PGP SEZ6L ALDH7A1 SH3RF1 SQLE ANK2 MDK ANXA5 KIF5C NSMCE1 TBC1D15 PDLIM3 ITGA2 DLGAP1 CEP15 FBLN1 MAP3K13 AMER2 MMAB ZNF704 MT-ND3 NEDD4L PLEKHA8 TMTC4 SPTBN1

Column: 41593_2021_923_MOESM5_ESM.xlsx-IN-Gene
Caption: expressed genes (DEGs) in the scRNA-seq dataset for each cluster between the C9-L1 and H-L1/H-L**2**  DEGs by cell type for ISO-L2 versus C9-L2 ALI-COs
Genes (138): FOS CEMIP2 PLS3 TUBB2A TUBA1B SEZ6L HOXB3 RAB8B RPL32 TIAM2 MEIS2 RPL26 MEST RPS24 MYCBP2 ODC1 UXT JPT1 ELAVL4 PPP3CA MOB3B CCND2 H1-0 TPT1 MYT1L RPL7A NR2F2 UBB APC PPFIBP1 CCNI H1-4 RPS21 AFF3 TCF12 MYO6 ZSWIM6 CLVS2 RPL11 CDKN1B PDZRN3 RPS7 POU3F4 NFIX CD47 LMO3 CHCHD2 HOXB2 CHL1 SERINC1 RPL8 ROBO1 FABP5 RTN1 IGFBP5 KIF2A CAMK2N1 SCGN PRXL2A RPS13 RAB3IP TSC22D2 VIM PRKCA TMEM123 MLLT3 PBX1 ACTG1 RPL19 FABP7 BAZ2B RTN4 PTPRD ARHGAP21 TMSB4X ADGRB3 PLK2 SSBP2 SLCO5A1 RPS15A CXCR4 GAD2 CD24 NACA RAN C11orf96 NETO2 RPS23 MAFB KITLG PHYHIPL TOX3 EFNB2 MAP1B DLX2 ELOVL6 MT-ND3 ZNF493 ANK2 NREP LBH SOX5 RPS27A KLHL23 RPL6 POU2F1 RPL10 SOX6 SHTN1 TMOD2 BCL11B RPL30 TOX SLAIN1 MXI1 MAGI3 RPL13 STMN2 PFN2 TSHZ1 CLIC1 SP8 EEF1A1 RASD1 RACK1 NR2F1 EPHA5 LSAMP RPL35A GADD45G CSRNP3 PHKB SLC38A1 SMOC1 PDE4DIP CCDC88A RPL34 NSG1

Column: 41593_2021_923_MOESM5_ESM.xlsx-OL_OPC-Gene
Caption: expressed genes (DEGs) in the scRNA-seq dataset for each cluster between the C9-L1 and H-L1/H-L**2**  DEGs by cell type for ISO-L2 versus C9-L2 ALI-COs
Genes (40): ZNF626 CALM1 MAPK10 PIK3R1 SRRM2 CAMK2N1 H1-0 IGFBP5 CHCHD2 APBB2 PTPRS S100B H1-4 PLXNA2 DBI MARCKS VCAN HOPX SMOC1 RGCC UBB GRIA2 HIP1 ODC1 CCND1 NR2F1 BTG2 CD24 ANXA5 BNIP3 GRID2 LGALS1 HEPN1 PUS7L ROBO2 C3orf70 ZNF493 PLXNC1 FABP7 CD9

Column: 41593_2021_923_MOESM5_ESM.xlsx-IP-Gene
Caption: expressed genes (DEGs) in the scRNA-seq dataset for each cluster between the C9-L1 and H-L1/H-L**2**  DEGs by cell type for ISO-L2 versus C9-L2 ALI-COs
Genes (30): ROBO1 SMS SEZ6L H1-0 ENC1 KCNG1 TMSB4X DLGAP1 MT-ND3 ROBO2 NR2F2 SVIL LGALS1 CHCHD2 TAC3 TMEM158 NR2F1 PUS7L ZNF677 EGR1 FOS CTDSP2 HMGN2 B2M PDLIM4 NPY CCNI MAGI1 CDON GRIA2

Column: 41593_2021_923_MOESM5_ESM.xlsx-oRG-Gene
Caption: expressed genes (DEGs) in the scRNA-seq dataset for each cluster between the C9-L1 and H-L1/H-L**2**  DEGs by cell type for ISO-L2 versus C9-L2 ALI-COs
Genes (39): PDLIM1 S100B ZNF680 NTRK2 RAB8B SFRP1 GFAP HMGN2 CHCHD2 HOPX CHL1 CALM1 H1-0 CA12 PUS7L LIX1 CAMK2N1 SMOC1 NR2F1 UBB LRRTM3 PEAK1 TLE1 ZNF626 NPY MFGE8 EDNRB CD59 ATP2B4 ZNF677 LGALS1 PLXNC1 NKAIN4 TMEM161B LY6H SEMA5A ZNF506 NR2F2 SEZ6L

Column: 41593_2021_923_MOESM5_ESM.xlsx-tRG-Gene
Caption: expressed genes (DEGs) in the scRNA-seq dataset for each cluster between the C9-L1 and H-L1/H-L**2**  DEGs by cell type for ISO-L2 versus C9-L2 ALI-COs
Genes (137): PGRMC2 ACTN1 CEP44 TRIM4 GABRA2 PURB HDAC9 LTBP1 NPY CD99 ZNF680 NFIX TFRC MT-CO2 PTGES3 TMSB4X ZNF677 BCAN IGFBP2 MT-ND6 OLFM2 RTN1 MOXD1 CADM2 PUS7L CHCHD2 H1-4 GADD45G S100A16 HES5 CEP85L BTG1 CA9 SMIM10L1 HEPN1 FAM171B IDI1 NCAN CNTLN YWHAZ MT-ATP6 MT-ND4 MT-ND2 TRIM9 FOS WDR1 CLU VAMP2 SELENOW GULP1 H1-2 TOB1 HOPX MT-ND3 COASY DHRS3 INPP5F LGALS1 AQP4 MAP3K13 DBI CST3 SDSL TNC ZNF841 NICOL1 FTL CITED2 CNN3 RETREG1 MAPT CD44 KDM4B ZNF506 BTG2 NFIA PMP2 MT-CO3 NR2F2 IER5L JUND SVIL ZNF706 MT-CO1 SLC35F1 ZNF493 MT-ND5 B2M ATP1A2 PTGDS MARCKS MGST1 SINHCAF TRMT112 PDLIM4 BTAF1 CSPG5 SCRG1 ALDOA FDFT1 C1orf54 MT-ND1 HLA-A MYO10 MSMO1 PTPRZ1 CYB5A MT-ND4L PSAT1 GPX3 CAMK1 APOE SLC1A2 OCIAD2 CDKN1A IGF2BP2 PRDX1 TIMP2 GNG5 LMO4 MT-ATP8 DYNLL1 FBXO8 ZNF626 TNFRSF12A ANXA5 UBC MT-CYB H1-0 ASCL1 DPYSL2 PSMG3 PLPP5 TMEM123 MLLT11 NR2F1 MIS18A

Column: 41593_2021_923_MOESM8_ESM.xlsx-Astroglia_C9-L1_activity-TF
Caption: also featured the highest number of gene expression changes overlapping with C9 ALS/FTD-related transcriptomic data20–2**5**  Putative TF activity (defined by SCENIC) per cell type in C9-L1 and C9-L2 ALI-COs
Genes (81): TBX1 EP300 SP1 GSX2 LHX9 UQCRB HMGN3 FOXO1 KLF15 TFEB SOX6 SREBF2 CEBPD DDIT3 POU2F1 EGR3 HES4 RARG LEF1 BCLAF1 UBTF DLX5 ETV2 ZNF189 SP2 HESX1 PPARA MZF1 SIX4 SREBF1 NFE2L2 NR2C1 TFAP2C MYB SOX2 JUNB SOX4 ASCL2 CREM RELB REST IRF2 USF1 SOX11 TFE3 MAF MAFA ATF6B HCFC1 BHLHE40 KLF3 TEAD2 BCL3 CREB5 BACH1 DBP NFATC1 TCF7L1 RARB TFAP2A FOXJ1 CREB3L1 CUX1 E2F6 TBP EGR2 CREB3 EGR1 SETDB1 ZIC1 BACH2 AHR KLF4 FOSB NANOG FOSL1 NFYA KDM5B ZEB1 BHLHE41 MAFF

Column: 41593_2021_923_MOESM8_ESM.xlsx-DLN_C9-L1_activity-TF
Genes (58): SP4 ZNF467 HCFC1 CEBPB RARB SPDEF DBP LEF1 ATF3 ATF6B NPDC1 KDM5B ZNF189 TFEB MAFF LHX9 DMBX1 BHLHE41 PPARA BACH2 HIC1 SMARCA4 FOXP2 NANOG POLR3G POU3F1 BACH1 IKZF1 FOXJ1 FOSL1 NR2C1 DDIT3 UQCRB ASCL2 UBTF SOX4 TAF7 NFATC1 AHR CREM USF1 SOX11 EP300 HDAC2 TFE3 CUX1 BHLHE40 BCLAF1 TFAP2A SREBF2 MAFA POU2F1 EGR2 MEF2C ARID3A HES7 E2F6 ZEB1

Column: 41593_2021_923_MOESM8_ESM.xlsx-Astroglia_C9-L2_TF_activity-TF
Genes (122): RAD21 GLIS1 REST HOXB4 NFE2L1 GBX2 TEAD3 SOX4 ARX UNCX OLIG2 PAX6 TBX15 EMX2 RUNX2 SREBF2 TRIM28 TEAD2 ATF3 IRF1 ERF TP53 SP3 RARA TAF7 IKZF1 GSX2 BHLHE40 MAFG IRF7 NELFE MEIS1 MECOM CREB1 SP5 EGR3 SOX10 DLX6 TCF7L1 KLF4 CREB5 CEBPD KLF3 GCM2 TBX19 RXRA DLX2 NR1H3 JUND FOSB TPI1 EOMES SOX9 PITX1 TCF3 BACH1 FOXO1 TBX21 STAT1 LUZP2 PBX3 FOSL2 OTX2 GTF2B STAT3 MAFF CHD1 SP4 TBP TFDP1 RBBP5 CUX1 POU5F1B RFXANK SOX2 SRF NFIC DDIT3 KLF15 JDP2 SPIB NPDC1 JUN RXRB MAF IRF3 PATZ1 EGR2 ZEB1 RXRG MSX1 MAZ NFATC1 MLXIPL ELK3 MSX2 FOXK1 RELA GSC SOX6 NFYA ZNF91 HOXB5 LHX9 TAF1 TBR1 E2F3 HOXB2 ONECUT2 HSF1 MYBL1 HMGN3 TFAP2C ZNF263 NR2E1 ZMIZ1 GSX1 ZNF362 FOS TBL1XR1 FOXJ3 NANOG

Column: 41593_2021_923_MOESM8_ESM.xlsx-DLN_C9-L2_activity-TF
Genes (88): MAFG RELA IRF7 ZMIZ1 SP3 FOXP1 SOX10 RBBP5 JUND NR1H3 TRIM28 POU3F4 ETV3 GBX2 HOXB2 TPI1 DDIT3 SOX11 MAZ REST NFE2L1 FOXO1 MEF2C ONECUT2 TCF4 SOX6 NFIL3 EOMES MYBL1 KDM5B DLX2 TAF1 KLF15 CREB3L2 MLXIPL KLF4 RUNX2 GLIS1 UNCX MSX2 MAF ERF KLF3 RFXANK FOSL2 HOXB5 CUX1 SOX4 OLIG2 BACH1 HDAC2 TEAD2 TAF7 CEBPG LHX9 TP53 TBR1 LUZP2 EGR4 SP4 TBX19 CREB1 ZNF91 BACH2 SREBF2 HOXB4 MAFF NPDC1 E2F3 GSC OTX2 RELB MEIS1 SP5 PPARA FOXK1 TEAD3 TBL1XR1 FOXP2 NR3C1 RXRG PATZ1 IRF3 NFATC1 RAD21 MSX1 RXRB HES7
